Paper: PMC12390769 (part 14 of 23)
Gene lists read by software from the paper's tables and supplementary files (Rummagene). Names were converted to human gene symbols, whatever the organism studied; row order is not kept.

Column: CTM2-15-e70449-s002.xlsx-Table_S18-Unnamed_245
Genes (391): MADD, HNRNPL, MPP7, APOH, SDR39U1, SCN2A, ERMN, CYB5R2, REEP5, ACTN1, PHYHIPL, CAPN2, ATAD3A, CRYAB, PPP3CB, PLXND1, ARHGAP1, SYN2, CAPS, SNRPD3, TRIM47, FABP3, ATP6V1A, PPP2R5C, MPP2, KDSR, DNM2, L1CAM, SLC32A1, FH, DMXL2, LSAMP, RELCH, RAB7A, TF, UGP2, CCAR1, TBC1D24, MATR3, AP2B1, NNT, RNH1, ARHGAP44, PACSIN1, HDGF, RPL35A, HP1BP3, THEMIS, PLCG1, FAM107B, ATL1, TPR, ADAM10, BAIAP2, PRKCG, SSB, TECR, TTPAL, PPP2R1A, HLA-A, F3, ATG5, TLN1, SLC8A2, THY1, H1-4, RPS23, CD99, CRYM, MCTS1, HNRNPC, BCAS1, CRYL1, ATIC, ZNF207, LAMB2, PDP1, PFKP, PRDX6, FNTA, ANXA1, CYFIP2, AP2M1, NCOA7, CPQ, TTC9B, APEX1, PAFAH1B3, CLIC4, LGALS3BP, VBP1, PLEC, CTSB, CHL1, VCAN, PBXIP1, GCN1, APOD, HNRNPDL, MT-CO3, HNRNPH1, NPEPL1, COPS7B, PLXNA1, NUCLEOLIN, LGI3, TPBG, WDR1, GAB1, ILF3, GOLGA7B, SYNGAP1, SVIP, TLN2, ACAN, RTN3, ARHGAP26, EZR, HNRNPU, MT-ND3, HNRNPK, OMG, PSMD8, XRCC5, CCDC136, MRPS34, PIP5K1C, LY6H, HSPG2, SYNGR3, RPL13, NPM1, ALDH1L1, MOG, AGPAT4, SRSF2, CADPS, CLTC, MOBP, H2BC7, DKC1, SYNPO, CHMP4B, MSN, ALDH1A1, SNCG, TRPM1, ASS1, SYNGR1, AGFG2, RBMX, QKI, EIF1AX, ATP6V0D1, GUCY1A2, SH3GLB2, NECTIN1, TWF1, LAMA5, ITPR1, ARHGAP32, RAB3GAP1, CD59, TPRG1L, CAT, EIF3K, RPL32, ESYT1, WDR7, PDK3, DNM1L, BDH1, CPNE5, PGLS, PLIN3, SF3B2, STXBP3, DMAC1, AK5, HACD3, MAP2K6, PRKDC, CAMKV, ADAM11, TJP2, ALDOA, ZDHHC5, GDAP1, WDR47, STXBP5, ENPP6, OGDH, TJP1, SNX5, RPS28, MPP1, FYN, LAMC1, ARCN1, PLCB1, RAB3C, LMNA, PSMA7, COPB1, ATCAY, CPPED1, PSIP1, DDX3X, NT5DC3, GLS, ACTR3B, GMDS, MT-CYB, NID2, DYNC1LI1, GHITM, FABP5, NSF, ATP6AP1, MACROH2A1, SNPH, CD99L2, MAPRE3, CPT2, SHANK2, GPD1, ANXA2, LMNB1, TNIK, SLC25A12, HNRNPR, ITGB1, PGM2L1, PHKB, FKBP1A, GDA, GMPR, NEFM, FARSB, SLC12A6, AHNAK, TAGLN2, PADI2, TRIM28, INA, EFEMP1, RBM4, MAPK8, DPP10, ITPKA, SNX1, AIFM3, PTK2B, PSMC1, DCPS, NEFL, ATP6V1H, ATP6V1C1, AP2A2, OXR1, IGSF1, GPHN, FUBP1, VPS26B, UBE2V1, SLC7A10, AFG3L2, PAK1, TRIM46, RAB3A, ALDH9A1, CPE, CAPG, CHGB, TGFBRAP1, QDPR, PSAT1, SFPQ, SERPINH1, XRCC6, VCL, PHB1, PYGM, PIN1, SEPTIN2, AP3B1, PCNP, BCLAF1, CP, HNRNPA3, HSPH1, ARHGEF2, RPS19, INPP4A, BCL2L13, ST13, MPI, SEC23IP, TNC, SRSF1, SAMHD1, SCFD1, FLNA, MGLL, RHOT2, PRKCB, FLOT1, RPL28, NEFH, MARCKSL1, RBM39, RSL1D1, NADK2, GPC1, KHDRBS1, NT5C1A, HMGB1, DYNC1I1, SUB1, DHX9, RPS16, GSDME, SCAMP4, EML2, PDE2A, AKR1A1, HEBP1, CSRP1, MAP2, CA1, MECP2, ACTN2, CA2, SCO1, PDIA4, MAGED2, SH3GL3, AQP4, HAPLN2, HNRNPM, RGN, IGLL5, FSD1, RPS18, CACNG3, CD44, DPP6, GRHPR, CNRIP1, PRRT3, PGRMC1, PRDX1, ATP2B1, PARK7, TMEM65, AZGP1, MT2A, PRRT2, PLXNC1, ACACA, RPL37A, DLG4, ALDOC, NDRG1, CLDND1, DDAH2, SNRPD1, GFAP, FBXL16, CPM, MIA3, NUDT21, NEDD4L, HNRNPA1, SYNJ1, SERPING1, SLC4A1, ANLN, FLNC, ANXA5, PRXL2A, TCEAL5, ALDH4A1, CARNS1, PHGDH, SNRNP70, LMNB2, LETM1, SOD2, DDX17, ME3

Column: CTM2-15-e70449-s002.xlsx-Table_S18-Unnamed_252
Genes (203): ANO10, RABGGTB, VPS28, MT-ND4, GABBR2, CKMT1B, PCBP2, PRKAR1A, SGIP1, LRG1, L1CAM, GID8, LARP6, PRDX1, AMBP, SMC1A, RTN4IP1, SLC44A1, ASPA, SH3GL1, ATP5F1A, SHANK3, PDLIM3, FMNL2, RNPEP, NUCKS1, TP53RK, TAPT1, AHNAK, NAPEPLD, SLC2A13, CLIC4, EIF4A2, SEPTIN4, CLCC1, CS, IQSEC2, ANLN, GNB5, NDUFB3, EIF3A, QKI, NTNG2, SNX6, PTGDS, SEPTIN11, UBA6, NPC2, NDUFS5, LETMD1, LUC7L2, FN3KRP, PADI2, AJM1, IDH1, FAHD2A, MOG, PPP1R9B, CAMKK2, MAP4, CAP2, WDR11, PMVK, PCSK1N, SNX1, MLC1, ATP6V0D1, SCN1A, DDAH2, CSNK1E, VAT1, HRAS, ACO2, NDUFV1, ADGRB2, CHRM1, CNTNAP2, OPALIN, FRRS1L, KIF5B, ELOB, PNP, DHCR7, SIRT2, EVI5L, EPB41L2, STX17, TTC7B, CPNE3, CNP, PLEKHB1, PABPN1, G6PD, PHKA1, PAFAH1B2, DYNC1I2, BCKDHA, MGST1, MVP, USP9X, RAB3GAP2, PSMA2, CNN3, NTRK3, PCLO, AGFG1, FSCN1, C1R, AP3B2, VCP, CNRIP1, HTT, ADGRB3, STX16, ACTR3B, LAMTOR5, NDUFA12, MINDY1, PPID, CHM, GSR, PCBP3, TJP2, FTO, DYNC1I1, DLAT, PUDP, WDR37, EPHX1, NUBPL, PAFAH1B3, CYB5R2, PHGDH, CRYAB, NPTN, UQCRC1, TMEM94, CNDP2, DDT, PDE4D, COPS6, IQGAP1, PSMD12, RPL36AL, FNTA, RAB22A, ME3, AGPS, LRRC4B, LAMA2, H4C2, UCHL3, NDUFC2, NUP93, CPLX1, THY1, ACSF2, ATP6V1H, VAPA, UCHL5, ARFGEF1, VCAN, STOML2, APEX1, CDKL5, MECR, MYO18A, OMG, SLC25A13, NRXN3, RNF11, CLDN11, RAPGEF2, NGEF, AAK1, LLGL1, FASTKD2, REEP5, BRSK1, JAM3, TPPP3, LYNX1, PIP4K2A, DNM1L, SLC25A5, NHERF1, FEN1, PHF24, ERMN, FLNB, TM7SF2, CTTNBP2, PPT1, HSPA2, CAMKK1, BIN1, ATP2B2, RPH3A, STRAP, HIBCH, PLCB1, BNIP3L, PRPF8

Column: CTM2-15-e70449-s002.xlsx-Table_S18-Unnamed_259
Genes (188): FASN, PPA2, LMAN2, DBT, GMPS, NPTN, PRKCE, CNTNAP2, CLDN11, PLXNA2, KPNB1, HEBP2, CFL1, MRPL11, DNAJB2, DHRS7B, NGEF, CARS1, HINT1, ABAT, RPS23, G3BP1, PODXL2, MYEF2, CMPK2, NDUFA12, SNAP25, RAB11FIP5, H1-10, SARNP, HSP90AB1, PPID, ACTR3B, SQOR, CMAS, HSPA4L, PRUNE2, LGI1, MT-CYB, HAGH, KHSRP, EEF1A2, SUCLA2, VCP, HAPLN4, DYRK1A, POLDIP2, UQCRC1, EFR3A, ITPKA, ADGRB2, RPL36AL, PCBP2, VAC14, STX16, ATP8A1, MATR3, STUB1, ANXA11, HMGA1, LARP6, POLR2B, ATAT1, RHBDD2, TUBA4A, EIF4A2, TMED8, SDHA, TMPO, CNTN1, PSMB7, USP9X, TUBAL3, MECR, PCBD1, MTCH2, MDH1, VARS1, NUDT3, MYH11, CCT4, ACO2, CALM3, NAA15, PKIA, NRXN3, COQ8A, UFC1, GNB4, GDI1, AAK1, COPG1, PRPF19, SEPTIN6, PRXL2B, TGFBRAP1, EEF1A1, CPNE6, SNU13, ZW10, LYSMD2, SLC25A12, CBL, SNX12, PRAF2, DGKA, NRN1, HPRT1, NDUFV1, FN3KRP, C1R, MT-ND4, USP14, YWHAH, ZYX, NECAB2, ABLIM2, HNRNPD, ACTG2, CAMKK2, SLC25A5, RPL30, OPTN, PSME1, VPS28, PSMB2, GNB5, NDUFS5, ENAH, DNAJC6, LACTB2, FAHD2A, TBC1D24, BNIP3L, IQSEC2, RPL27, PSMC5, HMOX2, OGDH, GGA1, RTN4IP1, PSMC2, PAFAH1B3, NAT14, WASHC5, MANF, GLG1, PHYHIPL, SORBS3, ZC2HC1A, ATP5F1A, MPP2, MAPK1, MAT2A, ERP44, DHTKD1, DGKB, SCN1A, APEX1, ITGA2, PEBP1, MYO5A, ATP2B1, VAMP1, COL6A1, SLC6A7, RAB33A, RBP1, PLXNA1, DIABLO, CCDC43, CPNE7, FEN1, DECR1, OXSR1, RPH3A, GNAI2, GNPDA1, GSR, NME1, PODXL, IDH3G, BANF1, ALDH3A2, ALDOC, RAB35, NAP1L1, TUBB4B

Column: CTM2-15-e70449-s002.xlsx-Table_S18-Unnamed_266
Genes (200): LGALS3, RAP1B, PSMB5, PPP1R9B, BANF1, TAGLN3, ERAP1, C1R, LARP6, PHKB, ACO2, SYN2, PCLO, BNIP3L, CISD2, PFKL, STAT1, SYNPO, RO60, CHI3L1, CDH2, FRRS1L, ARL1, ACSS2, FLNB, PGRMC2, RPS6KA2, GMDS, GLMN, GNPDA1, SEC61B, MSN, LAMTOR5, PRKDC, TK2, RASGRF2, NAA15, PDIA4, SNCG, HNRNPH2, HPCA, PRPF8, PPP1R14C, PAK3, ATP2C1, GSR, SYAP1, ASAH1, LCMT1, STX16, USP9X, AQP1, ABLIM2, SNRPA1, PODXL2, THEM6, ALDH3A2, TIAL1, DYNC1LI1, GPD1L, NUCKS1, ATRN, RPS15, PSMB8, WASHC5, CNTNAP1, PMVK, EPN1, DYNC1I1, LIN7A, GIT1, PTPMT1, JPT1, EPHX1, C4BPA, TGFBRAP1, PGM1, STUB1, SACM1L, RAB1B, COPG1, LYRM7, DLG4, SCP2, CRMP1, TAGLN2, GNA13, CNN3, HACD3, SLC4A8, ALDOC, CNRIP1, SHANK3, HPCAL4, PPID, CRACDL, G3BP1, POLDIP2, OXR1, RPL11, PSMB2, VGF, PAFAH1B2, BRINP1, PDXP, RAB5A, MAPT, ADGRB2, LY6H, COL1A2, ANXA7, SHANK2, PDK3, DHCR7, NUMBL, HSPH1, RPL21, HSD17B10, ICAM5, WDR1, SOD2, RALB, CAV1, IQSEC2, PFDN4, CCDC43, FKBP2, CALM3, GNAI2, PABPN1, SARNP, UFC1, NCLN, WDFY3, NDUFB8, IRGQ, GFM1, FASTKD2, DMXL1, SORD, NPTX1, UBA5, UBXN4, IGBP1, MTCH2, CAMKK2, ACTR3B, SDSL, RAPGEF2, COQ8A, QKI, MAOB, CMPK2, PCDH1, VAPA, COX20, MAPRE3, ANKH, RPL5, VCP, NLGN2, COPB2, RPA3, FN3KRP, FARSA, PCBP2, MT-ND4, PICALM, CASKIN1, HIP1R, NTRK3, GPRIN1, ABHD14B, DNM2, SLC13A5, MAP6, PHKA1, AAK1, HINT1, FEN1, NTNG2, BAIAP2, MRPS6, PNP, MRPL4, PDE4D, LSS, FCGBP, DNAJC6, PYGB, STOML2, MRPL43, SYN1, RTN4IP1, BSN, AGAP1, MCRIP1, VPS28, MAP1A, MLC1

Column: CTM2-15-e70449-s002.xlsx-Table_S18-Unnamed_273
Genes (141): ISLR2, VCP, SNRPD2, AAK1, GLMN, SHANK1, MAP2, SLC4A8, PPID, PSMB2, PHKA1, HYOU1, RASAL2, HARS1, DGLUCY, FEN1, ELMO1, PFKM, ALAD, SH3BGRL3, MT-ND4, RPL30, SHANK3, ENAH, FAM171A2, ARL6IP1, PSPH, TMED5, VPS28, TMX2, ARL6IP5, PCBP2, MRPL23, AJM1, ACTR3B, NAA15, VPS13C, ALKBH4, PDXP, MCFD2, ITPR1, MAGI2, PTPRN, MYH9, LY6H, SPR, SEPTIN2, GPD1L, PLPP3, MAP6, SNCG, DDX39B, LAMA2, PYGB, GPRC5B, NUCKS1, RAB31, UQCR10, NDUFB8, BANF1, H2AC6, DYNC1LI1, USP7, MT-CYB, OXR1, CMAS, PAK1, GPRIN1, PLPPR2, ATP6AP2, NAPRT, PRKDC, SLC1A4, WDR11, SEC61B, TIMCC, RAB14, TOMM7, RPS27, CSNK1E, MRAS, ABLIM2, CPNE3, HSD17B11, TWF2, CCDC43, MAP1A, PPP1R9B, EPHX1, IRGQ, MACROH2A2, BNIP3L, ABHD12, KPNB1, GNAZ, GORASP2, C1R, TUBAL3, MBLAC2, OAT, GIT1, MARK2, RPL36AL, IDH2, STX16, MRPL19, HACD3, NDUFS2, ADGRB2, BSN, ANKH, HDAC2, DYNC1I1, TP53BP1, BLVRA, SSR1, LRBA, SCN1A, RIN1, HS1BP3, GABBR1, TXNDC5, CHGB, PCLO, RAB5A, SERPINH1, ARAP1, NPTXR, RAB35, DYNC1LI2, EIF4A2, CYP46A1, LCMT1, LRRC4B, RPS6KA2, FUS, EPN1, MTCH2, PTK2, AGFG1, CRMP1

Column: CTM2-15-e70449-s002.xlsx-Table_S18-Unnamed_280
Genes (464): LSM12, LMNA, TFAM, SNRPB, SLC17A7, RAB1A, SIRPA, ISCA2, GSTP1, ACTR10, CPNE5, PCBP1, NAPG, MYO1D, PSMB2, PRPF8, CEP170B, NPTXR, WASL, C1R, ATP6V1E1, MRTFB, SIRT2, PIP5K1C, ILK, TIAM1, LCMT1, SELENBP1, GATD3, IQSEC1, DKK3, PYGM, ME3, NUMBL, IDH1, CDC50A, IQGAP1, MPP1, SLC30A3, PCMT1, MVP, VPS26B, SEPTIN6, ARL15, IPO7, SLC25A25, PRKDC, RO60, SFXN3, CHRM1, LONP1, STX16, ATL1, CPNE8, INA, ATP6V0D1, CADM2, PSMC3, CAMKV, HP1BP3, SLC25A22, FN3KRP, KBTBD11, NUDT5, TMT1A, DHX15, AP2B1, AP2M1, ENPP6, HNRNPU, SH3GL2, EPN1, AP3B2, TPP2, SPARCL1, HRAS, TBC1D24, FLNB, DDX17, ACTL6B, ACOX1, RPLP0, STXBP5, ATP5PB, RETREG3, RAB3C, AP2A2, IGSF1, MACROD2, PVALB, AMPH, FTL, GIT1, RHOT2, TJP2, C2CD4C, PLEKHB1, PEBP1, PHF24, VAT1L, RPS6, FLOT1, RAP1B, PTPN5, GABRA2, MTMR9, RTRAF, GPX4, ACTN2, RIN1, PPP3CB, RTN1, CORO1A, ANXA7, ELMO1, HNRNPH1, CAMSAP3, AKAP12, RAP1GAP, TTC1, PPA1, TRAPPC11, RPS6KA2, PRKAR1A, ADAM22, ALDH1L1, LRRC59, ACADSB, TOMM70, PPP1R14C, DAG1, CAPZA2, CISD1, PRKAR2A, ANLN, MAPT, MAPK10, DDX3X, GFRA2, SCFD1, RAB3GAP2, WDR13, WIPF2, ATP6V1H, DDT, SEPTIN5, HYOU1, IRGQ, CASKIN1, ATP2B4, DDX6, ACAA2, CLASP1, COTL1, MAPRE2, AJM1, PABPC1, RAB3A, NEFL, UCHL1, ABHD10, SFPQ, PNP, C2CD5, SH3GL3, ILF2, SHC3, FAHD1, SURF4, BUB3, SCN2A, NEFH, PRKCB, ADD1, NRCAM, ECI2, QKI, MAPK3, PPP2R1A, PACSIN1, GNB2, UQCRFS1, CDC37, HSD17B11, FH, NDUFB10, PRKACB, LGI3, STX7, PGM2L1, DNM1, PLPBP, CARNS1, DCTN1, PALM, ETFA, ADK, VPS4A, NRXN1, PCYT2, LAMA2, TARS1, PDHB, HIBADH, ARPC2, PADI2, ARPC3, PCCB, MAL2, PACS1, HIP1R, ILF3, SLC4A8, CPNE4, ACO1, DLG4, MINK1, NDUFA13, GNAI3, EPB41L3, SYNGR3, MARCKS, NAP1L1, GRHPR, PSD3, CPEB3, RNH1, MYH9, NCAM1, ATIC, AIMP1, CHL1, SYN2, ACTR3B, SF3B4, CTNND2, SEPTIN3, GABRA3, LY6H, PTPRN, PDPK1, DPP6, UFC1, DNAJC5, HSPA4, DNAJC6, OXR1, HDHD2, FN3K, ANP32A, IDH3B, PTPA, ANKH, PTGES2, DPP10, GNB5, RPS16, KTN1, CA4, KCNA2, CADM3, ATP6V0A1, PDE2A, RPSA, ACOX3, SEPTIN11, EXOC6B, CPT2, ABHD11, GCLC, LAMP2, RAB8A, NID1, DMXL2, CRYM, STK39, APBB1, SEC61B, TXN, RAP2A, ANK2, TXN2, XRCC5, C4BPA, PCDH1, CMPK1, CRACDL, ANXA6, FRRS1L, ADH5, ATAD3A, GDAP1L1, ALDOA, PAK1, SEPTIN2, DCPS, SYNGAP1, PPP1CC, HOPX, H4C2, VWA8, HNRNPM, CNTN2, DSTN, REEP1, TLN1, SHPK, CRTAC1, ASS1, ERLIN2, BAIAP2, H1-0, TPM4, NDUFA8, MAP2K4, MBOAT7, NSF, EIF3H, RAPGEF2, NECAB2, MAPK1, PRKCD, TPR, WDR7, NAPRT, HADHA, MAP2, FHL1, GAA, ATP6V1A, ARFGEF1, ASRGL1, TIPRL, SYN1, L1CAM, SLC8A2, PIP4K2A, CDH13, BASP1, ABHD14B, TMEM163, RPN1, PPT1, CHGB, NAA15, SART3, GLUL, NLN, PGRMC1, SLC25A13, PPP1R1B, JPT1, SLC12A5, OXSR1, CAMK2A, MAG, MARK2, RAB33A, TRAPPC10, FBXO2, DHX9, UQCRC1, DYNC1I1, GGH, SYN3, DYNLRB1, PCLO, FABP3, NDUFS1, TGM2, ASPA, PCCA, GFM1, SEPTIN4, SNCG, CNP, CNTN1, SYNPO, RLBP1, CRMP1, AGRN, GDA, NAPB, SGSM1, NPTN, STXBP3, PRKAR2B, MBP, DAAM2, GPD1, WBP2, NDUFB11, AAK1, DBNL, MAP7D1, ACTR3, UBE2N, FARSA, VPS13C, LRPPRC, SLC6A11, CCDC6, QDPR, TUBB4B, GNG2, UBE2L3, G3BP2, TAGLN2, WASHC5, APOE, ATCAY, ACSL6, SLC13A5, BSN, CNRIP1, NRXN3, ABR, DDX39B, NECTIN1, TMX1, PAK3, VGF, HEBP2, NID2, NT5DC3, TMX4, PTK2B, RPS26, SIAE, LSAMP, CLDN11, AGAP2, LMAN2, HAPLN4, CRIP2, NECAP1, CAMK2D, ACADM, ATP5MK, CPSF7, NPTX1, ALAD, TLN2, PGK1, UBE3A, GPRIN1, EEF1D, UQCRC2, HSPBP1, PRKCG, RPS18, PMP2, USP15, PRRT2, RHOT1, RPL10A, MPP2, PAFAH1B2, BCAT1, CPE, TMX3, ACSS1, ETFB, PCBP2

Column: CTM2-15-e70449-s002.xlsx-Table_S18-Unnamed_287
Genes (438): PPM1F, KCNAB2, SEPTIN11, DSTN, MINDY1, CNTN1, SEPTIN5, RO60, PVALB, LIPA, WBP2, CYTH2, SIRPA, SDSL, MAP2K4, PKM, TWF2, WASHC5, TMED5, ATL1, DNM3, ANP32A, GNB2, MINK1, PREP, CAMK2D, SULT4A1, CASKIN1, DMAC1, MAP1A, MVP, KIF5C, PTPN5, CLCN4, VWA8, MYO18A, ANLN, KTN1, VPS4A, PDHA1, FASTKD2, MAP6, PDPK1, ACOX1, APOE, DMWD, STXBP3, PRKCB, HECTD4, CMPK1, NDUFS4, GDAP1, PADI2, LAMP2, CTNND2, MBOAT7, COA3, SCRN3, CSE1L, NME1, SYN1, PMP2, TTYH1, DHX9, NUMBL, GABBR2, SYNGR3, UQCRC2, OSBPL6, AAK1, AP2M1, NPTN, ENPP6, NADK2, PSMA1, GUCY1B1, PLPBP, AJM1, CTTN, DBI, PLS3, DIRAS2, NCAM1, RPS10, KPNB1, SHANK3, RAC1, SNX27, KCNA2, RPLP0, CRAT, GPRIN1, DNAJC6, H1-0, MYO1D, LAMC1, HRAS, CAMKV, SLC17A7, ICAM5, COPG1, FMN2, RPL10, DST, CRACDL, ERO1A, UCHL1, ACSL1, COL1A2, WDFY1, CAPZA2, PRRT2, HBD, FBXO41, NEFL, TTC1, CYRIB, MAP2, DDX39B, PSMB2, MYH9, COTL1, SYNJ1, ACSS1, LARS1, DLG3, CAT, DPP10, ENAH, PCLO, HSD17B10, PCSK1N, CHI3L1, PCBP2, FABP3, ADIRF, EFR3A, NCS1, GAA, ACTR3B, AIMP1, PSD3, IGSF1, SEPTIN2, KIF5B, ALDOA, HP1BP3, CLASP1, PSAT1, PACS1, NDUFA13, GDAP1L1, CISD2, NAP1L1, PODXL2, ANXA6, DMXL1, ABCF2, DGLUCY, GIT1, NUCKS1, STX16, GET3, ANXA7, TBC1D10B, UQCRFS1, HADHA, PAFAH1B2, GABRA3, FLII, ATAD3A, PALS1, LSS, C4BPA, LASP1, DYNC1I1, ATP2B1, FN3K, GGA1, SNCG, TJP2, ALAD, AKAP12, RAB27B, VGF, SPIRE1, PPP1R9B, ADGRB2, ADD1, EGFR, PRKAR2B, XRCC5, PPT1, SLC8A2, PACSIN1, MARCKS, DBT, RETREG3, GRK2, LY6H, HDAC11, HDDC2, ACTN2, HSPA5, SNRPB, DMXL2, GRHPR, DBNL, HNRNPU, S100A13, CPNE5, NRXN3, JPT1, HSPD1, PCDH1, FAHD2A, CNP, THEM6, FTL, CNTN2, RIMOC1, GSDME, RPS16, MAP1B, PDHX, LSM12, LSAMP, SYNGAP1, QKI, ATP13A1, GJA1, GNA13, UPF1, NEFH, DFFA, C1R, CRIP2, SLC25A13, ACO1, RAB3C, MARK2, RTCA, LLGL1, FXYD6, OXR1, BLMH, ATP2B4, FAHD1, C2CD2L, ECI2, NDUFS3, IQSEC1, SLC12A5, HDGFL3, NDUFS1, SARS1, FDPS, MAPK1, STUB1, ACSL6, SH3GLB2, ME3, UQCRC1, H4C2, SLC4A8, CBR1, HAPLN4, CDC50A, F8A1, PEBP1, PGRMC1, DMTN, PCYT2, CEP170B, EPHA4, BANF1, SCP2, CAPNS1, FTH1, GATD3, NPTX1, NUP93, DDT, UBE2V2, RAP1GAP2, SYNPO, SYN2, CAMSAP3, CCDC6, TIMM44, HNRNPM, CHGB, FBXL16, SEPTIN4, PRKAR1A, ARHGAP35, BAIAP2, MARS1, PIP4K2A, AGAP2, ACTR3, MAPK3, AGFG1, RHOT2, FAM120A, DBN1, CA4, NECTIN1, EPN1, LONP1, CHL1, ABHD14B, IDH1, CARNS1, CRMP1, ETFA, CARMIL2, MPP1, TARS1, PSMD5, SYN3, ATP6V0A1, RAB3A, PRDX5, TIMM10, PRMT1, DPP6, MYH14, TMX2, SEC61B, WIPF2, ARF4, HDHD2, GNB5, EIF4A2, AP3B2, DYNC1LI2, COXFA4, ARFGEF2, SNX9, EIF5, PRPF8, NAPG, FHL1, TRAPPC9, COQ8A, NRXN1, ANXA5, RLBP1, CUL5, VPS29, SGIP1, HGS, IQSEC2, MAPT, CNRIP1, LAMA2, PRRT1, PAK3, PALM, DDX6, OXSR1, USP47, MRPL38, DNAJB2, FUS, PREPL, PCK2, TXN, ATP6V1A, CAB39, BSN, PDHB, PPP1R14C, ABLIM2, FKBP2, TUBAL3, PCDH9, CCDC136, ASS1, ISCA2, HIP1R, L1CAM, ETHE1, CCT3, NCAM2, MICOS13, NDUFB11, LMAN2, LRPPRC, ADSS2, PICALM, TPI1, HSPA13, SMC1A, KCTD12, ISOC2, HCFC1, GDA, A1BG, TPP2, PLCXD3, TRIO, CKB, PRKDC, PHF24, PPP1R3F, TPR, ARPC2, VARS1, LYNX1, ACLY, GNG2, ITGA6, TMEM167A, AMPH, HSD17B11, UBE2M, SYT2, RPL10A, FDXR, RPS18, PLXNA1, ELMO1, ACP1, PRKCG, EPB41L3, TMEM121B, RIN1, CPE, TMT1A, SLC44A1, SH3GL2, RAD23B, THY1, RAPGEF4, GNAI3, NCKIPSD

Column: CTM2-15-e70449-s002.xlsx-Table_S18-Unnamed_294
Genes (221): PABPN1, RNF7, RPN2, RCAN1, PDHB, SLC7A14, UBA6, FGF12, SRM, TBC1D5, PPP1R3F, PRPF19, PCLO, EPB41L2, MAP6, LSS, MYO1D, APLP2, PIP4K2A, SEC61B, RPS6KA2, PNPO, NPTXR, CASKIN1, ERC2, OXR1, RTN1, PNMA8B, MARK2, MYDGF, PRPF8, MAPK10, TUBB, USP9X, SYN1, ALAD, DARS1, HINT1, GPRIN1, COMTD1, SERPINF1, C1R, BANF1, HSD17B11, CNN3, STX16, RNH1, AAK1, RAB5A, RAPGEF2, GIT1, HYOU1, DYNC1I1, PSMB2, ANXA5, HADHA, IDH1, KPNA3, HNRNPK, AKAP12, IQSEC1, ARHGAP35, NUMBL, BLTP3A, USP32, ATIC, ZC2HC1A, RPL11, LINGO1, MPP2, AHNAK, CRACDL, GNB5, RPS16, MYH9, ACADVL, PDPR, LSM3, DYNC1LI1, NDUFB11, MSN, SSBP1, PFKM, TFRC, DNAJC6, TPPP3, ADGRB2, SEPTIN11, RAB11FIP5, PRRT2, GDI1, RAP1GAP2, MAP7D1, LSM7, SPRYD7, VGF, GGA1, GFAP, MRPS9, RTCB, EPN1, RPN1, RTCA, ANXA6, GATM, ANXA1, C2CD5, HIP1R, CHGB, NHERF1, RAB14, IQGAP1, MT-ND4, SNRPC, RPH3A, TPM4, SLC4A8, AKT1, RAB3A, HADHB, RTN4IP1, RPLP2, ABLIM1, VAT1, MATR3, PDXP, AJM1, CCDC43, ARL6IP5, GRM2, ABHD14B, SARS1, TPPP, PAK3, ADD1, SERPINH1, NECAP1, KIAA0513, PEBP1, CTSD, RETREG3, SYNPO, KHSRP, SNRPD2, GGT7, MAPT, ROGDI, ARF4, VWA8, PICALM, PODXL2, STXBP3, CTNND2, GUCY1A2, MECP2, PRKAR2B, TMX2, COTL1, VPS13C, ACACA, SGIP1, MGRN1, SHANK3, AP3B2, ALDOC, LAMA2, NRXN3, RIN1, STOML2, MAOB, WASHC5, SNCG, CRMP1, DLAT, UQCRC2, ENAH, BSN, CNRIP1, ABLIM2, PLPP3, TMPO, PDHA1, ISLR2, HOPX, IRGQ, CHMP4B, BORCS7, PPP1CC, PTPRN, AP3S2, KIF5B, ATP6V1H, CPNE9, TMED8, FKBP2, PNP, GNG5, MAP1A, TMEM70, ALDH6A1, ARFGAP1, RAB4B, AMPH, CKAP5, CHMP4A, CAMK4, SYN3, DYNC1LI2, IARS2, ACTN2, DAG1, FASTKD2, TAGLN2, CDH13, ARL1, GNAI3, PREB, RTN4R, PHF24, ACTR3B, NUCKS1

Column: CTM2-15-e70449-s002.xlsx-Table_S18-Unnamed_301
Genes (202): TPM4, PPID, GMPS, PALM, HBA2, SNRPD2, CDC50A, RIN1, ASPA, SUCLA2, ADD1, VPS52, PPM1H, DYNC1LI2, OMG, CRELD1, GFAP, BLMH, SEMA7A, DKK3, STOML2, SH3BGRL3, RELCH, KALRN, PAK3, KIAA1191, SHANK2, STK39, ACP1, SLC30A3, CRTAC1, GRHPR, TFAM, DPY30, ALDH6A1, AGFG1, RLBP1, MBOAT7, AAK1, UGP2, SLC6A17, SHANK3, NDUFA13, CSPG5, TPPP3, SERPING1, STUB1, GRK2, CPNE5, ADAR, ATP6V0A1, RPL30, ACTR10, ARVCF, TTC1, RANGAP1, SYNGR3, TMOD2, CLDN11, CRMP1, ACTR3B, EPN1, ANXA6, ROGDI, CUL3, MTMR9, BSG, DCTN1, PCBP2, HMOX2, SYT11, TK2, ERC1, LAMC1, ARF4, ASS1, USP9X, PIK3CA, IQSEC1, GNA11, NDUFB6, IDH3B, LUC7L2, MAPK8, C1R, AUH, PYGB, WDFY1, DNAJC6, SGSM1, NECAP1, RPSA, EPB41L2, NPTN, ACTR3, GIT1, CC2D1A, CDH13, C2CD5, PGRMC2, APOE, PCLO, GDAP1L1, MARK2, DDHD2, PTPMT1, COMTD1, FRMD4A, FLII, IDH2, NPTXR, UQCRC1, UBE4B, SEC24C, REPS1, BSN, CCDC6, PIP4K2B, RPL21, BANF1, ITPR1, SEPTIN2, FKBP2, TRPM1, NPTX1, WASHC5, LAMB2, USP47, ATP6V1H, IRGQ, LACTB2, ISG15, GABRA2, PIP4K2A, NIPSNAP1, ITGA6, DAG1, AQP4, SHANK1, FMR1, DST, MYO1D, ALDH5A1, ACAA2, SLC25A13, HMGCS1, MRAS, RAB14, ATP6V0D1, WASL, AMPH, BPGM, TMX1, ADIRF, CNRIP1, HIBCH, FTH1, DMXL2, NTRK3, DNM3, EIF4G3, SNAPIN, NRXN3, CHMP1B, DDAH1, ATP13A1, GSTP1, MAP1A, VGF, BRSK1, PDHA1, CRACDL, PCSK1N, PFKM, PRKCB, ACADVL, AJM1, DBNL, DYNC1I1, UQCRC2, PFAS, CKAP5, NUMBL, MRPL13, STRAP, GNB5, KLK6, HAPLN4, MAT2A, HADHA, NAPRT, HADHB, CTNNB1, CYCS, LANCL2, PDIA6, AMPD3, ARHGEF9, ASPHD1, RAB21, STX16, MAP2K4

Column: CTM2-15-e70449-s002.xlsx-Table_S18-Unnamed_308
Genes (353): CRYM, CAMKK2, GABRA2, CADM2, PTPRA, GPD1, GLTP, MAPK3, GDI1, SH3GL1, PSMB2, RAB3A, KLC4, CADM3, WDFY1, DDX3X, ACTR3B, SHANK3, HAPLN4, ACO1, SHANK2, NECTIN1, ACAN, HSPA5, TFRC, EEF2, WDR7, SLC8A2, RPL11, FNTA, ATP2B4, ACLY, SH3GL3, TPPP, FAHD2A, TJP2, CAMK2D, AP2M1, GNAQ, IARS2, PAK1, FASTKD2, RAB1A, PGM1, ERH, RETREG3, HDAC2, ADAM23, LGI3, LAMA2, HPCA, CAPNS1, CTNNB1, ICAM5, SLC17A7, CAMK2A, ANK2, SLC25A5, CAB39, RAP1GAP2, PRKAR1A, AIMP1, SYN3, SPR, AARS1, PPP1CC, GLRX3, XRCC6, RAPGEF2, DDOST, GNAS, ANXA5, GABRB3, ATL1, AGRN, BSN, NUP93, PACS1, FLNC, MRPL39, CASKIN1, CIT, COQ8A, LASP1, CAMSAP3, GIT1, HSPA12A, UQCRC1, ELMO1, SH3GL2, LAMC1, HDGFL3, MPP2, TAGLN2, AP2A2, NTM, MPDU1, PADI2, MAPK1, TF, EHD3, BRINP1, SLC44A1, ENAH, GFAP, PPFIA3, SEC61B, EIF1, AGFG1, CS, MARK2, CRMP1, CRACDL, MVP, GPX4, NID2, CLDN11, MBOAT7, LRRC59, PPP1CB, PLCH1, LRG1, ADD1, GNB5, CDH2, SLC4A8, PCLO, SEPTIN4, COTL1, RAB5A, PSMA5, ANXA1, VAT1L, DDT, PFKM, CNOT12, C2CD4C, ELOC, PHF24, WDR11, ATP8A2, PTGR2, SCN1A, ATP6V1G2, GRHPR, ALDH1L1, RASAL2, UBR4, PRDX5, IQSEC2, KIAA0513, HADHA, EEF1D, SNAP91, TMEM70, SPIRE1, SYT1, PCDH1, NEFM, IDH3B, FLOT2, DGLUCY, ATXN10, RNH1, PDHA1, GPRIN1, ATP6V1H, UGP2, PPT1, ACYP2, TLN2, WIPF2, DYNC1I1, PPP1R14C, MYH9, HADHB, CNRIP1, BAIAP2, PEBP1, LSM7, IDH1, SEPTIN2, SARS1, ANXA6, SFXN1, FLOT1, LONP1, FRRS1L, CTNND2, CHGB, BANF1, MAP2K4, PTPRN, DLGAP3, TAB1, CAMKV, ERGIC1, NECAP1, NCALD, PALM, RPLP0, CAMK4, REPS1, AP2A1, PMP2, SLC25A13, AP1B1, UFC1, NPTX1, QKI, PACSIN1, FN3KRP, P4HB, COPG1, HSD17B11, FGA, EIF3H, NEFH, PDXP, MPP1, BLMH, PC, CCDC43, CPT1A, MSN, NEFL, PPID, SYN2, SEPTIN5, CRBN, HSPA4L, CRABP1, HPCAL4, SCFD1, RIN1, BCAT1, CALB1, DNAJC6, ABHD11, GARS1, PIP4K2A, COPS3, ACSL4, CFL1, TUBB4B, ITSN1, AMPH, RNPEP, IGSF8, ATIC, PSIP1, L1CAM, CISD1, NRXN3, DNM1, EPB41L2, CHCHD3, RPL10, NPTXR, CA4, SGIP1, STK39, DYNLRB1, GSR, SNRPF, NDRG1, SERPINB6, RAP1B, ACSL6, SOD2, MATR3, GLG1, CNP, ANLN, PRRT2, HNRNPK, MAPT, ETFB, PHYHIPL, ABLIM2, SYN1, NCAM1, COL1A2, USP9X, GNB4, CPLX1, ACAA2, UBA6, NDUFV3, ATP6V0A1, GSK3B, OXR1, ATP6V0D1, LY6H, NT5C2, FAHD1, ATP6V1B2, RPN1, IQSEC1, DGKB, SNAPIN, AAK1, PTPN23, KHSRP, NUMBL, SLC30A3, CRTAC1, ENPP6, MINK1, LGALS1, AP2B1, FEN1, SVIP, ALDOA, COL4A1, EPRS1, LZTFL1, ACADVL, PPP1R9B, RPS7, STXBP1, CNTN2, RPL21, PCSK1N, ATP6V1A, AP3B2, PIK3R1, LIMS1, CARNS1, CLIC4, SYNGR3, HNRNPD, HGS, WASL, CNN3, PPM1H, SIRPA, STRADA, RPH3A, MAPK10, CYCS, CCAR2, AGAP2, WDR37, FTH1, GABBR2, TP53BP1, RTN1, COX7B, ISG15, MT-ND4, SNU13, TLN1

Column: CTM2-15-e70449-s002.xlsx-Table_S18-Unnamed_315
Genes (207): OPLAH, NIPSNAP1, CMAS, HSD17B10, CD81, ACTN2, UQCRC1, ACADVL, KRT9, LMAN2, PIP4K2A, RAPGEF2, SYN2, TMX3, ABCF1, FASTKD2, SH3GL1, GSR, RILPL1, HDGFL3, CPT1A, CCDC43, PCYT1A, PI4KA, GIT1, ADGRB3, CRYM, PHYHIPL, PDIA4, IMMT, IQSEC2, CADM3, GYS1, AK2, PITPNA, CMPK2, PPFIA3, RAP1GAP2, ADD1, FLOT2, AGO2, SNX1, DHTKD1, IDH3B, PRKN, POLR2B, SYT2, RAB5A, UGGT1, NIPSNAP2, TUBB4B, NDUFA12, DDX3X, STX16, UQCRFS1, AUH, CORO7, RPS18, CDH10, KATNAL1, ETFA, PPP1CA, RPL21, CDKL5, OLA1, RPLP0, APLP2, PANK4, ERO1A, HCN1, DPYSL3, TNR, TPP2, NCALD, RPS15A, NECAP1, FASTKD4, DCLK1, MPP2, COQ8A, DARS1, NEFH, AGK, NPTN, FKBP2, UBE2N, PCP4, IDH3A, TUBA3C, TMOD1, EPRS1, VPS52, CAB39, DDB1, TPD52, PSMB2, PPP1R14C, OCIAD1, CNRIP1, PRKAR1A, MAPK1, UBA1, KYAT1, SPR, COTL1, NAA15, H3-7, CCNF, PRDX5, CSE1L, GRIA1, SERPINF1, CAMK4, TRNT1, MYH9, PSPC1, DPYSL5, CHGB, MYDGF, MATR3, KRAS, PIK3CA, NPTX1, FIBP, AAK1, TPPP, VPS13C, PODXL2, NUTF2, PC, NUCB1, FDXR, FN3KRP, HADHA, GAS7, RPL23, SLC25A22, PDHX, ROGDI, PAK1, LDHA, FEN1, ETFB, SYT11, PDHA1, LGALS1, NID2, PALM, MPRIP, PCDH1, RAB33A, FAAH, HAPLN4, HPCA, PPID, ICAM5, MACROH2A2, GNB4, CA4, NRGN, ADSL, PDXP, ATP6V1F, DNAJC6, CYB5R1, CHMP1B, PRR36, ATP5PO, DOCK3, ASPNAT, CRMP1, DPYSL2, PCCA, EEF2, SEC31A, HNRNPD, CABP1, NGEF, PHB2, PSPH, ME2, PPP3R1, CADM1, SORBS2, ACYP2, CALR, OPALIN, ACBD5, ACAA2, ENTPD2, RPL30, CPNE3, CSPG5, GNAS, DNAJC5, STK39, CPE, SOD2, HEBP2, CRAT, RAB8B, MT-ND4, MAP2K4, FAM171A2, H2AC6, FLOT1, SRI

Column: CTM2-15-e70449-s002.xlsx-Table_S18-Unnamed_322
Genes (198): VPS25, PTPRN, NTNG2, TPPP, TMOD1, FASTKD2, CPNE3, SLC4A8, USP9X, REEP2, PIK3R4, RAP1B, DNAJC6, GPD2, PGM1, ATP1A3, PC, CNRIP1, LRRC47, NUCKS1, ALDH5A1, HNRNPAB, SEPTIN2, IDH3B, PAK3, MAT2A, RAP1GAP2, CFL1, RAPGEF2, HMGA1, PRKAR2A, CRAT, PIP4P2, PHYHIPL, RUNDC3A, LIN7C, RTCB, BAIAP2, APEX1, SNRPC, CHGB, ZC2HC1A, GLUL, SRSF1, ATP6V1H, SNAPIN, DLG1, BPGM, HDDC2, SORBS1, RTN4R, BECN1, LYRM7, PPP1CC, ATIC, ABLIM2, COL1A2, SET, JPT1, EIF3A, RETREG3, RPL27, LZTFL1, CCAR2, LACTB2, STUB1, MT-CYB, NUCLEOLIN, PSMB2, TMEM35A, CDKL5, ANXA7, ALYREF, WDFY1, WDR1, PRPF19, SPR, PIR, MYH11, CRMP1, EPDR1, SACM1L, MT-ND4, MMAA, NUBP2, USP32, ATP1A1, HPCAL4, AK3, IRGQ, ATXN10, PCBD1, LYNX1, KHSRP, SNRPD2, PEBP1, CDH10, TMEM65, CLCN4, IMMT, DYNC1I1, CNTNAP2, SYT11, NHERF1, CHMP4A, MINDY1, VGF, TGM2, CLPB, APLP2, ACAA2, CMAS, SELENBP1, PSIP1, ESYT1, PDHA1, CHCHD6, CA4, AGAP2, SHC3, SYN2, HNRNPD, AMPH, MPP2, VPS35L, MATR3, PDXP, GSR, NPTXR, ANP32E, LSAMP, PAK1, NPTX1, C2CD2, NDUFB4, NIPSNAP1, MACROH2A1, NUTF2, PRRT1, GRIN1, ARPC4, XRCC6, GNAI2, CBX5, CCT8, PKM, ETFB, MTCH2, PIP5K1C, CHMP1B, ACTR3B, ELMO1, EEF1A2, BSN, RTN3, DPYSL2, GCA, KATNAL1, TMEM126A, HNRNPK, ELP3, CALR, C1QA, NECAP1, CDH13, ALDH3A2, ACTN2, GIT1, TUBB4B, SNRPD1, FEN1, RIN1, PSMC2, STXBP6, GGA1, CTNND1, ICAM5, ATP1A2, SBF1, IDH2, PPP6R3, PLCH1, C1R, WDR11, H3-7, PDHX, PFAS, MTMR2, IGSF8, NCLN, NDUFB8, PAFAH1B2, VWA8, NGEF, PDE4D, CMPK2, NRXN3, FN3KRP

Column: CTM2-15-e70449-s002.xlsx-Table_S18-Unnamed_329
Genes (394): HRAS, NAXD, DPYSL4, UBE2V2, CD38, FNTA, RAB3A, DCLK1, MBOAT7, FLNB, ITGB1, ME3, ALDH1L1, ANKFY1, PRDX1, PLEC, HK1, NDUFS2, ATCAY, CBR1, C3, PCP4, TMX3, EPN1, ACYP2, CTBP1, MTCH2, CAMK2A, SRPRB, SEPTIN11, IQSEC2, MYLK, CPE, PTGDS, SYN3, EPRS1, PSMC1, LANCL2, MAPK8IP3, PCCA, LSAMP, AMPD3, MDH2, PADI2, CLTC, TAGLN2, CFL1, PRKCB, CLDN11, CLIC4, PCLO, TF, ACAN, NDRG1, MINDY1, CP, TPPP3, AP3B2, SERPING1, GNG7, AMPH, EZR, DNM1, SLC13A5, CAD, HPCA, LYPLAL1, ALDH9A1, DLG4, GNA13, RPS6KA2, GDA, TCEAL5, PALM, DYNC1LI1, TLN2, FN3KRP, SAMHD1, ANXA5, PSD3, PLIN3, VAT1, CNTNAP2, GSR, PTGR2, NT5DC3, DYNC1I2, CHGB, ALAD, OXR1, AAK1, NSF, SYT2, AHNAK, BCAS1, TUBAL3, MAPK3, PPP1CC, GFAP, TRIM28, XPOT, RAB1A, SELENBP1, LY6H, CPT1A, HSPB6, ACO2, ABR, PYGB, SH3GLB2, AARS2, IDH1, ENPP6, NCOA7, PHGDH, PDP1, PLS3, CNDP2, PSAT1, LMAN2, NUBP2, WASHC5, CNTN2, TPP2, HNRNPU, ATP5F1A, TPRG1L, SNAP91, HSPG2, XRCC5, MOG, SERPINH1, SH3GL3, AGRN, PLEKHO2, PPT1, STX16, LMNB2, SNRNP70, AQP4, CD44, MAP2K4, COPG1, INPP4A, CACNG3, CNN3, CSRP1, SHANK3, CA4, RPS23, CAB39, DDX39B, CHMP4B, RDX, CPT2, DYNC1I1, RNH1, AP3M2, ATP1A2, MADD, STXBP3, GLS, FLOT2, TPI1, VCAN, CRMP1, SYNPO, SYN2, DNM1L, GSN, FAF1, HP1BP3, NECAP1, MT-CYB, LASP1, ROGDI, SNCA, ATP6V1H, SNX5, ALB, DPP6, CAMK4, LAMB2, GAA, SOD2, AP2B1, NGEF, HSPA2, SNX30, GFER, CAMKV, WDFY1, ATP6V1G2, PLCB1, MDH1, GCLC, ORM2, TJP2, RLBP1, TOMM70, PRRT2, RAB5A, RPL10A, CRYM, CUL5, NPTXR, EPB41L2, PTK2B, MSN, H4C2, HSD17B11, FGF1, PRDX6, ANKH, DDX3X, TEX2, CPNE5, NEFL, TUBB4B, ALDH3A2, C1R, FLNC, SACM1L, SGSM1, FBXL16, RPS6, ATP6V1A, IDH3G, HEBP2, PHKB, ANKS1B, NID2, GRHPR, NEFH, MPP1, ASPA, AGFG1, PRKDC, PAFAH1B2, ASS1, NRXN3, SYNJ1, ATP6V1D, PMP2, IGSF1, CPNE3, PGM2L1, MT-ND3, ACSL6, CARS1, RPL30, SLC25A22, PITPNA, PGRMC1, FLNA, PDIA4, PNP, FARSB, THY1, CNP, PACSIN1, DNAJC6, SYNGAP1, HAPLN2, BSN, SEPTIN2, CARNS1, HADHA, ANXA1, DDAH2, CAMK2D, CAPN2, DMXL2, ACTR3B, CAPS, ALDOA, WDR1, KRAS, HSPH1, DGKQ, TGFBRAP1, ACO1, APOD, MYO1D, ASAP1, SNCG, RPS18, CRYL1, ITPKA, ELMO1, RAPGEF2, DDI2, L1CAM, TLN1, UGP2, FSD1, LMNA, COPB1, AP2M1, ANLN, AP2A2, SYNGR3, PAK1, WDR7, ILF3, KCNA2, RELCH, LLGL1, NPTX1, LAMC1, PLP1, NECTIN1, ATP6V1F, GPRIN1, NEFM, KDSR, PAFAH1B3, YTHDF3, SEPTIN4, CPNE9, ST13, RNPEP, DPP10, FUBP1, RO60, CRYAB, HADHB, NPEPL1, ACTN1, HNRNPA1, SNX1, TNC, FN3K, FGA, MPDZ, FABP5, LONRF2, SFPQ, SDSL, CPPED1, NHERF1, PCMT1, ACAA2, S100A16, FLOT1, ATP6V0D1, BAIAP2, PDXP, PHB1, MARK2, MAP2, COTL1, NARS1, CBR3, LGI3, HDGF, PIP4K2A, APOA1, AMBP, PRKCG, ICAM5, HSPA5, NUMBL, PSMB2, SHANK2, HIP1R, PIN1, EEF1D, RNF11, CAPG, MBP, MT-ND4, ANXA2, RASAL2, GSTT2B, QKI, IGLL5, UBE2Q1, PHF24, XRCC6, CNRIP1, EIF1AX, RPL17, SH3GL1, PLCH1, GMDS, CYB5R2, SLC44A1, GNB4, PRKAR2B, TBC1D24, SYN1, MYH14, ATP6V1C1

Column: CTM2-15-e70449-s002.xlsx-Table_S18-Unnamed_336
Genes (180): GGT5, ADSS2, CAND1, RAB11FIP5, PODXL2, NRXN3, LAMTOR5, PKIA, SNX32, CAPS, PSPC1, TUBAL3, CCDC124, OGDH, VARS1, UQCRC1, FLOT2, BTN3A3, RPS21, EIF2B2, GNL1, KHSRP, ARF5, CACNA1B, MPP2, LETMD1, MYL6, GOLPH3, H1-10, SYT11, ROGDI, ALDH16A1, ABLIM2, EEF1A1, TOM1L2, BLOC1S2, HPRT1, NUCLEOLIN, TUBA4A, VPS39, PRPSAP1, EEF1B2, PANK4, TBC1D15, ATP6V1E1, PA2G4, SPECC1, FMNL2, SMIM12, RNF7, VPS50, GNPDA1, HLA-A, GPRC5B, UFC1, RPL27A, RPS23, RPL30, DBT, TARS3, ALDH4A1, SNX5, MICU1, PSMB7, IDH3G, STMN1, NDUFV1, ALDH3A2, FTH1, TCAF1, NAT14, PFDN4, MICOS10, HAPLN1, SLC4A8, PGAM1, HSPG2, JPT1, NCKAP1, LGI4, RIDA, ERP44, EPHA4, TBCC, TOM1, ATP5F1A, NUAK1, RAB35, ATP2A2, RIMOC1, PSMA4, NECTIN1, VPS13D, RABGGTB, PITRM1, NPC2, HSPA8, ERAP1, BCAS2, SERINC1, SCN8A, DGKG, PEBP1, ATP2B4, SPP1, VSNL1, BCKDHB, FKBP5, UQCRC2, DPY19L1, SNX12, FOLH1, PHYHD1, TBC1D24, ELOC, SEC62, PARK7, NAP1L1, COX5B, DECR1, NDUFS5, CPNE6, COL6A1, NOS1, PPP3CC, UQCR10, ARPC3, STK11, ALDOA, GALE, CFL1, PCMT1, SEPTIN6, SCN2A, ARPC2, EFEMP1, VCP, RHBDD2, GRIA2, PLXNA2, GPM6A, ALDOC, HSPE1, VCL, ACTG2, RAB8B, ATP5F1B, TECR, ERLEC1, NDUFS1, RPS8, MVD, GRSF1, NCAM2, PSME1, ACTN2, ACO2, NAPB, PUDP, COASY, USP14, LMAN2, NDUFA12, LSAMP, NME1, SNU13, GPC1, RPS11, EFHD1, PRKCE, NUDT3, HSPA12B, PLEKHO2, PCBP1, ITPKA, DHRS7B, MYO5A, COX7A2, MDH1, PTPMT1
